Paper: PMC11361573
Source: Rummagene, which extracts columns of genes from supplementary tables. Genes are given as human symbols even where the study used another organism, and not in the table's order.

Column: pone.0305760.s001.xlsx-Supplement_2_-_Identification_o-Gene_symbol
Genes (10): TLR1, TLR10, TLR2, TLR3, TLR4, TLR5, TLR6, TLR7, TLR8, TLR9
